Paper: PMC3175325
Source: Rummagene, which extracts columns of genes from supplementary tables. Genes are given as human symbols even where the study used another organism, and not in the table's order.

Column: NIHMS313077-supplement-6.xlsx-Sheet1-Gene_symbol
Genes (498): ABCB9 ACADSB ADAMTS2 ADAMTSL1 ADCY4 ADD2 ADD3 ADGRB2 ADGRL2 AEBP2 AFAP1 AGBL1 AGBL5 AGR2 ALMS1 ANGPT1 ANKRD13A ANP32E AOPEP AP5M1 APBB2 APMAP APOBEC3C ARHGAP10 ARHGAP23 ARHGAP42 ARHGAP6 ARHGDIA ARID5B ARMC1 ARMH1 ASCC1 ASH2L ATAT1 ATP10A ATP5MC2 ATP5MC3 ATP8A2 ATP9A ATRX ATXN1L B3GAT3 BAZ1A BCAS3 BCAT1 BCL11B BEND3 BICD1 BLCAP BLOC1S1 BLOC1S2 BRCA1 BRI3 BTBD9 BTG2 BTLA C11orf68 C17orf100 C5orf15 C6orf47 CABCOCO1 CACNB2 CADM2 CADM4 CALCR CAMKMT CBX8 CCDC102B CCDC167 CCDC91 CCDC92 CD164 CD200 CDC42EP1 CDCA4 CDK19 CDK2 CDKAL1 CHID1 CHN1 CIMAP1B CLEC16A CLIC4 CLK3 CLPX CLYBL CNKSR2 CNTLN COBLL1 COG8 COL11A2 COP1 CORO1C CRACD CREBL2 CTNNA3 CTSA CTSB CUTA CYP7B1 DCST1 DDX24 DENND5A DEPDC5 DGKB DGKD DGLUCY DHX29 DIP2B DIS3L DLG2 DLGAP1 DMD DNAJC2 DNMBP DNTT DOT1L DPCD DPP4 DPYSL5 DUSP16 DUSP22 DYNC1LI2 DYNLT4 EEF1B2 EFHC1 EHF EIF2AK4 EIF4B EIF4E EIF4G3 ELMOD1 ELOVL4 ELP6 ENAH ENOX1 EPB41L1 EPOR ERC2 ERGIC2 EXD3 EXOC2 EYS FAM168A FAM184B FAM186A FAM199X FAM219B FAM78A FBXO11 FGFR2 FIG4 FKBP14 FOXN3 FOXP1 FTO FUT8 GABRA5 GGT7 GLI3 GNG2 GNPTAB GPANK1 GPC3 GPM6A GRB2 GRHPR GRIK2 GRIK4 GRK5 GSPT1 GTF2F2 H2AC15 HAPLN1 HAPSTR1 HDAC9 HIGD2B HIRA HMG20A HNRNPF HNRNPL HOOK3 HP1BP3 HPS4 HUS1B IDH3A IFT172 IFT88 IGF2BP1 IGSF21 IPO5 ITPR1 ITSN1 ITSN2 JMJD1C KCNS3 KCTD9 KDM2B KLF7 KLHL14 KLRB1 KREMEN1 LAMA2 LAMA3 LARP1B LEPROTL1 LIAT1 LIMCH1 LITAF LMBR1 LMO7 LRIG3 LRRC1 LRRC59 LRRIQ4 LSR LTAP1 LUZP1 LYN LYPLA2 LZTS2 MAF MAGEF1 MAGI2 MAML2 MAN1A2 MAP1B MAP3K8 MAPK12 MAPK6 MAPKAPK5 MBOAT7 MECOM MED13L MEPCE MGAT4A MID1 MID1IP1 MIDEAS MKRN1 MLLT10 MMACHC MORF4L1 MPPED2 MRPL38 MRPL42 MRPS12 MS4A3 MSI2 MTUS1 MYBPC1 MYO3B MYO5B MYOM1 NARS2 NBEA NCOA2 NCOA3 NDUFS4 NECTIN2 NELL1 NEURL2 NF2 NFIB NFIC NHLRC2 NMNAT2 NPC1 NPRL2 NPRL3 NR1H3 NRP1 NRXN1 NSUN3 NTRK2 NUCB2 NUDT22 NUMA1 NUP54 NXT2 NYX OGFOD2 P4HTM PABPC1L PAK3 PARP11 PBX3 PCDH17 PCDH9 PCED1A PCLAF PCYT1B PDE8A PDZD2 PFKFB3 PHKB PIGS PIK3C2A PIKFYVE PITPNC1 PIWIL2 PLEC PLEKHG1 PLEKHO1 PLPPR5 PLXDC2 PNPLA7 PNPO POFUT3 POLA1 POLA2 POLR1G POLR3G POU6F2 PPFIBP2 PPP1R10 PPP2R5E PPP4R1 PPP4R2 PRELID3A PRKCB PRKCE PRKD1 PRMT7 PROCA1 PROM1 PRSS12 PSD3 PSTPIP2 PTBP3 PTPRA PTPRD QTGAL QTRT1 RAB12 RAB7A RAD23B RAD51 RAD54B RASSF1 RASSF3 REL RERE REXO4 RGS10 RIC8B RMC1 RMND5A RNF122 RNF220 RNLS ROBO1 RORA RPGRIP1L RPH3AL RPL13A RPL17 RPL4 RPS6KA2 RSPH9 RTEL1 RTN1 RTN4 SACM1L SAMD10 SBF2 SCP2 SDCBP2 SDF4 SDHAF4 SEC22B SECISBP2L SEMA3C SEMA3D SEMA3E SEPTIN9 SERINC5 SETD5 SETDB1 SGCZ SGK3 SGMS2 SH3BGRL SHROOM3 SIN3A SLC19A1 SLC26A7 SLC29A2 SLC35B2 SLC39A14 SLC43A3 SLC4A4 SLC50A1 SMAD2 SNX3 SOX13 SOX5 SOX6 SPTBN1 SPTLC2 SRBD1 SRGAP1 SRSF1 ST18 ST3GAL3 ST3GAL5 ST6GALNAC1 STIM2 STK39 STRADA SUGP2 SYK SYT1 TACC1 TAF1B TANC2 TATDN1 TBC1D19 TECR TET1 TEX2 TFAP4 TGS1 THSD4 TIGD6 TIMP3 TIPARP TLK1 TMEM38A TMEM87A TMEM97 TMPO TMX1 TNK2 TNPO1 TNPO2 TNRC18 TNRC6B TOMM20 TOMM40L TOR1AIP1 TPPP3 TRAF3 TRIM2 TRIM35 TRIP11 TRPC4AP TRPM1 TRPM3 TTC28 TTI2 TUT4 TWSG1 TXNDC17 UBE2L6 UBR5 UBTF UNC79 UNK UQCC2 USH2A UTRN VDAC1 VEZT VPS11 VPS13D VPS16 VPS18 VPS29 VPS33A VPS39 VPS41 VPS53 VTI1A WASF2 WBP4 WDR70 WRN YAP1 YPEL3 ZBTB14 ZBTB20 ZC3H10 ZCCHC2 ZEB1 ZFHX4 ZMYND8 ZNF18 ZNF280D ZNF282 ZNF292 ZNF335 ZNF385B ZNF541 ZNF684 ZNRF2 ZSCAN18 ZSCAN25
